Paper: PMC11334031
Gene lists read by software from the paper's tables and supplementary files (Rummagene). Names were converted to human gene symbols, whatever the organism studied; row order is not kept.

Column: WJGO-16-3539.nxml-Table_2-Target
Genes (10): AKT1 EGFR ESR1 HIF1A HSP90AA1 HSP90AB1 MAPK3 MMP9 SRC TNF

Column: WJGO-16-3539.nxml-Table_5-Target_gene
Genes (5): AR CYP19A1 ESR2 PIK3R1 PTPN1
